Gene lists read by software from the paper's tables and supplementary files (Rummagene). Names were converted to human gene symbols, whatever the organism studied; row order is not kept.

Genes (836): AADAC AAK1 AAMDC ABCG1 ACER2 ACO1 ACTB ADAM15 ADAM28 ADAMTS15 ADAR ADD3 ADGRF1 ADH1C ADIRF AFDN AHNAK AHR AKAP13 AKR1C2 AKR7A2 AKR7A3 ALDH1A1 ALDH3A1 ANAPC16 ANKLE2 ANKRD11 ANKRD22 ANKRD36 ANKRD36C ANP32B APEX1 APOL1 APOL2 APOL6 APRT ARFGEF1 ARHGAP12 ARHGAP21 ARHGAP26 ARHGEF11 ARHGEF16 ARHGEF35 ARL14 ARL6IP5 ARRDC3 ARSA ARSD ASS1 ATF3 ATP10B ATP2A3 ATP2C2 ATP5F1C ATP5F1E ATP5IF1 ATP5MC1 ATP5MC2 ATP5MC3 ATP5ME ATP5MF ATP5MG ATP5MJ ATP5MK ATP5PF ATP5PO ATP6V1G1 ATRAID AXIN2 B3GALT5 B4GALT4 BACH1 BAIAP2L1 BASP1 BCAS1 BICDL1 BICDL2 BIRC3 BIRC6 BOD1L1 BPIFB1 BRD1 BRI3 BRK1 BSG BST2 BTF3 BTG2 BTN3A1 BTN3A2 BZW2 C12orf75 C1orf116 C3orf52 CA9 CACFD1 CAMK2D CAPN2 CAPN8 CAPS CARNS1 CAST CASZ1 CAT CBLB CCDC68 CCL28 CCNL2 CD164 CD24 CD302 CD55 CD81 CD82 CDC42 CDC42BPA CDC42EP1 CDC42EP5 CDC42SE1 CDHR2 CDK10 CDK5RAP3 CDK6 CDKN1A CDKN2B CEACAM5 CEP350 CES2 CFB CFLAR CGN CISD3 CLDN18 CLDN23 CLDN4 CLDN7 CLIP1 CLU CMPK2 CMTM6 CNBP CNNM4 COL16A1 COL17A1 COL9A2 COMMD6 COPS9 CORO2A COTL1 COX14 COX16 COX4I1 COX5B COX6A1 COX6B1 COX6C COX7A2 COX7A2L COX7B COX7C COX8A COXFA4 CPEB4 CPNE3 CRK CRYBG1 CSNK1D CST3 CSTB CTNND1 CTTN CTTNBP2NL CUTA CXADR CXCL17 CXCL2 CXCL3 CYB5A CYBA CYBC1 CYP2C18 CYP3A5 CYP4F12 CYP4F3 CYSTM1 DAD1 DAPK1 DAPK2 DBI DCXR DDT DDX60 DDX60L DEFB1 DEGS2 DENND11 DENND2B DGKD DHRS7 DIAPH1 DIAPH2 DIP2A DMAC1 DNAJC1 DNAJC10 DNM2 DPM3 DSC2 DSG2 DSP DSTN DUOX2 DUOXA2 DUSP1 DUSP4 DUT DYNC1H1 DYNLL1 DYNLRB1 EBPL ECH1 ECHS1 EEF1A1 EEF1A2 EEF1G EEF2 EEIG1 EFHD2 EFNA1 EGR1 EHBP1L1 EIF1 EIF1AX EIF2AK2 EIF3E EIF3K ELAPOR1 EPS8L1 EPSTI1 ERAP2 ERBIN ERGIC3 ERH ERP29 ETHE1 ETS2 ETV7 EXOC6B FA2H FABP5 FAM120AOS FAM20C FAM3D FAT1 FAU FBL FBLIM1 FBP1 FBP2 FBXO34 FCGBP FCGRT FER1L6 FIS1 FKBP1A FMN1 FOS FOSB FRMD3 FRYL FSIP2 FTH1 FTL FUT3 FXYD3 GABARAP GADD45B GAK GALE GALNT5 GALNT7 GATA6 GBP1 GBP2 GBP4 GCC2 GCLC GCNT1 GCNT3 GDA GLUL GOLGA4 GOLGB1 GOLM1 GPBP1 GPRC5A GSDMB GSDMD GSTA1 GTF2I GTPBP2 H1-10 H1-2 H2AC6 H4C3 HELZ2 HERPUD1 HIGD2A HINT1 HLA-A HLA-C HLA-E HLA-F HMGB1 HMGCS2 HMGN2 HNRNPA1 HOOK2 HSH2D HSPA1B HSPA5 HSPB1 IBTK IER2 IER3 IFI27 IFI35 IFI44 IFI44L IFIT3 IFRD1 IGFBP2 IGFBP4 IGSF9 IL1R2 IL32 IL33 IMPDH1 INF2 INSR IQGAP2 IRF1 IRF7 ISG15 ISG20 ITPR1 ITPR3 JAK1 JAK2 JOSD1 JUN JUNB JUND JUP KCNJ15 KCNK1 KCNK6 KDELR2 KDM2A KIAA0232 KIF13B KLF3 KLF6 KLF9 KLK11 KRT18 KRT20 KRTCAP2 KRTCAP3 KTN1 LAMA3 LAMTOR4 LAP3 LAPTM4A LCN2 LDHB LGALS9C LGMN LIPF LIPH LLGL2 LMO7 LPIN2 LRP1 LRP10 LSM5 LYZ MACC1 MACF1 MAFG MAL MAOA MAP7D2 MARCKSL1 MDK MEF2A MGLL MGST1 MGST3 MIA2 MIA3 MICALL2 MICOS13 MLF2 MLPH MOV10 MPST MRPL33 MRPL52 MRPS21 MRPS24 MRPS34 MSMB MST1R MT-ND3 MT-ND4L MT-ND5 MT1A MT1E MT1F MT1G MT1H MT1M MT1X MT2A MTMR11 MUC1 MUC13 MUC20 MUC3A MUC4 MUC5AC MUCL3 MX1 MX2 MXD1 MYEOV MYH14 MYO1C MYO5B MZT2B N4BP2L2 NACA NAPEPLD NBDY NDRG1 NDUFA1 NDUFA10 NDUFA11 NDUFA2 NDUFA3 NDUFB1 NDUFB11 NDUFB2 NDUFB3 NDUFC1 NECTIN2 NECTIN4 NEDD8 NFE2L1 NFE2L2 NFIA NFIB NHERF2 NHERF4 NIPBL NKX6-2 NLRC5 NME2 NOP10 NPC2 NPM1 NQO1 NR2F2 NR4A1 NSD3 NUB1 NUCKS1 NUPR1 OAS1 OAS2 OAS3 OCLN ONECUT3 OPTN ORM2 OSGIN1 OST4 OSTC PABPC1 PAPSS1 PARP12 PARP14 PARP4 PARP9 PCBP2 PCGF3 PCSK7 PDCD4 PDGFA PDK4 PDZK1IP1 PEAK1 PEBP1 PET100 PFDN5 PFN1 PGA3 PGA5 PGC PHGR1 PI3 PIGR PIP5K1B PITX1 PKN2 PLA2G10 PLAAT2 PLAUR PLCE1 PLCG2 PLEC PLEKHA7 PLP2 PLSCR1 PLXNA2 PNPLA2 POF1B PPDPF PPIA PPP1R15A PPP1R15B PPP6R2 PRDX1 PRKCA PRKCI PRP4K PRR14L PRRC2C PRSS12 PRSS3 PRSS8 PSAPL1 PSCA PSD3 PSMB10 PSMB3 PSMB9 PTMA PTPRH PTPRR RAB11FIP1 RACK1 RALGPS2 RAP2B RAPGEF5 RASEF RBX1 RDH10 RDH13 RDX RFLNA RHOB RHOC RHOD RHOF RIOK3 RNASE1 RNASE4 RND3 RNF152 RNF181 RNF19A RNF213 RNPEPL1 RPL10 RPL10A RPL11 RPL12 RPL13A RPL14 RPL15 RPL18 RPL19 RPL21 RPL22 RPL23A RPL24 RPL26 RPL27 RPL27A RPL29 RPL3 RPL30 RPL31 RPL32 RPL34 RPL35 RPL35A RPL36 RPL36A RPL37 RPL38 RPL39 RPL4 RPL41 RPL5 RPL7 RPL7A RPL8 RPL9 RPLP0 RPLP1 RPLP2 RPS10 RPS11 RPS12 RPS13 RPS14 RPS15A RPS18 RPS2 RPS21 RPS23 RPS24 RPS25 RPS26 RPS27 RPS27A RPS28 RPS29 RPS3 RPS3A RPS4X RPS5 RPS6 RPS7 RPS8 RPS9 RPSA RRBP1 RSAD2 RSRP1 S100A10 S100A11 SACK1E SAMD5 SAMD9 SAMD9L SAT1 SBNO2 SCNN1G SCO2 SCP2 SDCBP2 SEC11A SEC61G SEC62 SECTM1 SELENBP1 SELENOP SEM1 SERBP1 SERF2 SERINC2 SERP1 SERPINB6 SET SETX SF3B6 SH3D19 SIM2 SIRT7 SLC12A2 SLC25A37 SLC25A5 SLC28A2 SLC2A1 SLC2A13 SLC37A1 SLC39A11 SLC39A4 SLC44A4 SLC5A5 SLC6A20 SLC6A8 SLC7A11 SLC7A8 SLC9A1 SLC9D1 SLIRP SLK SLPI SMAD7 SMCHD1 SMDT1 SMIM22 SMIM24 SNRPD2 SNX9 SOCS3 SON SOSTDC1 SOX4 SOX9 SP1 SP100 SPAG9 SPATS2L SPECC1 SPINK1 SPINT1 SPINT2 SPTBN1 SRI SRP14 SRRM2 SRSF7 SSBP3 SSR1 SSR4 ST13 ST14 STAT1 STAT2 STK24 STMP1 STS STX16 STXBP2 SUB1 SUCLG2 SULT1B1 SULT1C2 SULT1E1 SUMO2 SUN1 SUSD6 SYPL1 SYTL2 SYTL4 SYTL5 TACC2 TACSTD2 TAGLN2 TAP1 TAP2 TAPBP TCEA3 TCF25 TCF7L2 TCIRG1 TCP11L2 TET2 TFF2 TFRC TIMP1 TJP1 TJP3 TMA7 TMBIM1 TMBIM6 TMC5 TMEM123 TMEM184A TMEM219 TMEM238L TMEM256 TMEM258 TMEM45B TMEM54 TMEM98 TMPRSS3 TMT1A TOMM20 TOMM5 TOMM7 TPM1 TPM4 TPT1 TRAK1 TRANK1 TRAPPC1 TRAPPC10 TRIM22 TRIM25 TRIM31 TRIM56 TRIP12 TRNP1 TSC2 TSC22D3 TSPAN8 TSPO TST TSTD1 TUBB2A TUFM TXN TXN2 TXNDC17 TXNIP TYMP UACA UBA52 UBL5 UBR2 UNC5B UQCR10 UQCR11 UQCRB UQCRH UQCRQ USP34 USP54 VCP VEGFA VILL VMP1 VNN1 VPS13A VPS13D VPS35 WARS1 WDR83OS XAF1 XRN1 YWHAH ZC3HAV1 ZFC3H1 ZFP36 ZFP36L1 ZG16B ZNF91 ZNFX1 ZZEF1
Column: 41467_2025_56135_MOESM5_ESM.xlsx-Pit-Unnamed_0

Genes (443): A4GNT AADAC AAMDC ABCC5 ABHD17C ACADVL ACAT2 ACSF2 ACTB ADAM28 ADD3 ADH1C ADIRF AK3 AKR1B10 AKR1C1 ALB ALDH1A1 ALDH3A1 ANKRD36C ANLN ANTKMT ANXA2 ANXA5 APOL1 APRT AQP5 ARHGAP11A ARHGAP33 ARHGEF39 ARL6IP1 ARRDC3 ASAP2 ASPM ASRGL1 ATF3 ATP5ME AURKB AXDND1 BPIFB1 BRI3 BTG1 BTG2 BUB3 C12orf75 C1QBP C6orf58 C6orf62 CALR CAMK2D CAPG CAPS CARNS1 CCDC14 CCDC34 CCL20 CCL28 CCN2 CCNA2 CCNL1 CCT3 CD24 CD55 CDC20 CDC42EP5 CDCA7 CDK1 CDKN2D CELF1 CEP55 CFB CHCHD2 CKB CLDN4 CMTM6 CRELD2 CRIP1 CSNK1A1 CXADR CXCL1 CXCL17 CXCL3 CXCL5 CXCL8 CYBA CYP3A5 CYP51A1 DAZAP2 DDIT3 DDX17 DDX5 DEPDC1 DGKD DLGAP5 DNAJC10 DNPH1 DST DUOX2 DUOXA2 DUSP1 EBNA1BP2 EDEM3 EEF1B2 EFNA1 EGR1 EIF3I EIF4EBP2 EIF5A ELAPOR1 ELF3 ELL2 ENO1 ERGIC3 ETNK1 FABP5 FAM111A FAM120A FAM3D FASN FCGBP FCGRT FDPS FMOD FNIP2 FOS FOSB FOSL2 FOXA2 FOXA3 FOXQ1 FUT9 GABARAP GADD45B GADD45GIP1 GAPDH GATA6 GATM GBP3 GCNT1 GCNT3 GFUS GGCT GKN1 GKN2 GLUL GMDS GNAQ GOLM1 GSTA1 GTSE1 H1-0 H1-10 H2AX H4C3 HERPUD1 HJURP HLA-C HLA-DMA HLA-DPA1 HLA-DPB1 HLA-DQA1 HLA-DQA2 HLA-DRA HLA-DRB1 HMGB2 HMGCS2 HMGN2 HP1BP3 HPGD HSP90AA1 HSP90AB1 HSP90B1 HSPA1A HSPA1B HSPA8 HSPD1 HSPE1 IER2 IER3 IFI27 IFI6 IFITM3 IFRD1 IL17RE IL32 IL33 IMPDH1 INTS6 IQGAP3 ITPR1 JUN JUNB JUND KCNE2 KCNJ15 KIF11 KIF23 KIFC1 KLF10 KLF2 KLF4 KLF6 KLF9 KNL1 KPNA2 KRT18 LAMTOR4 LBR LCN2 LDHA LDLR LGALS2 LGALS3 LGR4 LIPF LMO4 LTF LY6E LYPD2 LYPD6B LYZ MAF MAFF MAPK1 MAPK3 MARCKS MCL1 MIA MIDN MKLN1 MLEC MPC2 MRPL23 MRPS26 MSMB MT-CO3 MT-ND3 MT1E MT1G MT1H MT1M MT1X MT2A MUC1 MUC4 MUC6 MUCL3 MXD3 MYDGF NAB1 NACA NANS NDRG1 NDUFA12 NDUFAB1 NDUFB1 NDUFB8 NDUFV2 NEURL1B NICOL1 NMD3 NME1 NME2 NOL7 NPDC1 NPM1 NQO1 NR1D1 NR2F2 NUCKS1 NUSAP1 ONECUT3 OTUD1 PABPN1 PAPSS1 PARK7 PCBP1 PCBP2 PCF11 PDCD4 PDCD5 PDIA2 PDK4 PDZK1IP1 PET100 PGA4 PGA5 PGC PHGR1 PI3 PIAS1 PIGR PIM1 PITX1 PKIB PKM PLAC8 PLEKHG2 PLXNB2 PMM1 POLD4 PPA1 PPIB PPP1R14B PRC1 PRDX2 PRELID1 PRKCI PSCA PSMA3 PSMA7 PSMB1 PSMB10 PSMB5 PSMB8 PSMB9 PSME2 PTMS PTPRF RAB5B RACGAP1 RAD21 RBIS RBM47 RBM5 RDH10 REG1A REG3A REP15 RGS5 RHOB RNASE1 RNASE4 RNF213 RPL11 RPL13 RPL14 RPL17 RPL22L1 RPL23A RPL24 RPL27 RPL3 RPL35A RPL36AL RPL39 RPL5 RPL6 RPL7A RPS12 RPS18 RPS19 RPS4X RPS7 RRBP1 S100A10 S100A6 S100P SAA1 SAA2 SCD SCP2 SDF2L1 SEC11C SEC61B SELENOP SERPINA1 SERPINA3 SFPQ SGO2 SH3BGRL2 SH3BGRL3 SIDT2 SIM2 SLC25A5 SLC25A6 SLC28A2 SLC38A2 SLC44A1 SLC44A2 SMC4 SMIM22 SMIM24 SOCS3 SOD1 SOD2 SOSTDC1 SOX4 SPINK1 SPTSSB SRM SSB SSBP3 STARD10 STMN1 SUCLG2 SULT1B1 SULT1C2 TACSTD2 TCN1 TENT5A TFRC TGIF1 TIMP1 TLE5 TMEM238L TMPO TMSB4X TMT1A TOB1 TOP2A TPM1 TPM2 TPX2 TRA2B TSC22D1 TUBB TXNIP TYMP UAP1 UBALD2 UBE2C UBE2K UBE2L6 UBL3 UCP2 UGCG VCP VMP1 VPS35 VSIG1 VSIG2 WARS1 WEE1 WFDC2 WSB1 YBX1 YPEL2 ZDHHC20 ZFP36 ZFP36L1 ZFP36L2 ZG16B
Column: 41467_2025_56135_MOESM5_ESM.xlsx-Isthmus-Unnamed_0

Genes (433): A4GNT AADAC AAMDC ABCC3 ABLIM1 ADAM28 ADD3 ADGRG6 ADH1C ADIRF AGR2 AHNAK AK3 AKAP1 AKR1B10 AKR1C1 AKR1C3 AKR7A3 ALB ALDH3A1 AMD1 ANKRD36C ANXA2 ANXA5 APOL1 APRT AQP5 ARGLU1 ARHGDIG ARPC1B ARPC3 ARRDC3 ASPH ASRGL1 ATF3 ATP5MC3 ATP5ME ATP8B1 B4GALNT3 BBLN BMP3 BPIFB1 BRD2 BRI3 BTG2 C19orf33 C1QBP C6orf58 CA2 CALR CAMK2D CAPS CARNS1 CBR1 CCL20 CCN2 CCNL1 CD24 CD302 CD44 CD59 CD74 CDC42BPA CDC42EP5 CDCA7 CEBPD CELF1 CERT1 CFB CLDN4 CLU COPE CRACR2B CRELD2 CRIP1 CSNK1A1 CSRNP1 CTNND1 CTSE CTSS CXADR CXCL1 CXCL17 CXCL2 CXCL3 CXCL5 CXCL8 CYBA CYP3A5 CYP51A1 DAZAP2 DBI DDX17 DDX3X DDX5 DEPTOR DGKD DHRS7 DNAJC10 DNMBP DNPH1 DSP DST DUOX2 DUOXA2 DUSP1 EDEM3 EFCAB14 EFNA1 EGR1 EIF4A2 ELF3 ELOB ENO1 EPN1 ERBB3 ESRP1 ETNK1 ETV5 EZR FABP5 FAM120A FAM133B FAM171A1 FAM3D FCGBP FCGRT FDPS FMOD FNIP2 FOS FOSB FOSL2 FOXA1 FOXA3 FOXN3 FOXP1 FOXQ1 FRY FUT9 GADD45B GALNT7 GAPDH GATA6 GCNT1 GCNT3 GFUS GKN1 GLUL GMDS GNAQ GOLM1 GPRC5A GSTA1 GUK1 H1-10 HBEGF HERPUD1 HES1 HLA-C HLA-DMA HLA-DPA1 HLA-DPB1 HLA-DQA1 HLA-DQA2 HLA-DQB1 HLA-DRA HLA-DRB1 HLA-DRB5 HMGCS2 HNRNPL HNRNPU HPGD HSP90AA1 HSP90B1 HSPA1A HSPA1B HSPA8 HSPE1 ID3 IER2 IER3 IFI27 IFI6 IFITM3 IFRD1 IL33 IL6ST JAG1 JMJD1C JUN JUNB JUND KCNE2 KCNJ15 KLF10 KLF2 KLF4 KLF6 KLF9 KLK11 LASP1 LCN2 LDLR LGALS9 LGR4 LIPF LMO4 LRPAP1 LRRC17 LTF LY6E LYPD2 LYPD6B LYST LYZ MAF MAFF MAGI3 MAOA MARCKS MCL1 MECOM MED13L MIA MICOS10 MIDN MIF MKLN1 MLPH MPC2 MSMB MT-CO3 MT-ND3 MT1E MT1G MT1H MT1M MT1X MT2A MUC1 MUC4 MUC5AC MUC5B MUC6 MYDGF MZT2A NAB1 NAMPT NANS NDRG1 NDUFA13 NDUFAB1 NDUFB8 NDUFS5 NEDD4L NFIB NFKBIZ NMD3 NME1 NME2 NPDC1 NPW NR1D1 NR2F2 NUCB2 NUFIP2 ONECUT3 PABPC4 PAPSS1 PARD6B PARK7 PBLD PCBP2 PCF11 PDCD4 PDIA2 PDIA3 PDK4 PDZK1IP1 PGA5 PGC PGRMC2 PIGR PIM1 PITX1 PKM PLAAT4 PLAC8 PLCG2 PLEKHG2 PLIN5 PLLP PMM1 PPA1 PPIB PPP1R15B PPP1R1B PRDX4 PRKCI PRR4 PSAP PSD3 PSMA3 PSMA5 PSMA7 PSMB1 PSMB10 PSMB6 PSMB8 PSMB9 PSME2 PTBP3 PTMS PTPRF PTTG1IP QSOX1 RAB27A RAB27B RAB40B RASSF6 RBM47 RDH10 REG1A REG3A REP15 RGS5 RNASE1 RNASE4 RNF152 RNF213 RPL13 RPL22L1 RPL3 RPL36AL RPL39 RPL7A RPS27 RPS29 RPS4X RRBP1 S100A10 S100P SAA1 SAMD5 SCD SCGB3A1 SCP2 SDF2L1 SEC11C SEC61B SELENBP1 SELENOM SELENOP SERPINA1 SERPINA3 SFPQ SH3BGRL2 SHROOM3 SIDT2 SLC28A2 SLC38A2 SLC40A1 SLC44A1 SLC4A4 SLC60A1 SLC6A14 SLPI SMIM24 SOCS3 SOD1 SOSTDC1 SOX21 SOX4 SPINK1 SPTBN1 SPTSSB SRSF5 SRSF7 SSBP3 SSR3 SSR4 ST13 STARD10 SULT1B1 SULT1C2 TAGLN TCEAL9 TCN1 TENT5A TES TESC TFF1 TFF2 TFRC TIMP1 TLE4 TMT1A TOB1 TPM2 TRA2A TRA2B TRIB1 TSC22D1 TSPAN8 TXN TXNIP TYMP UBE2D3 UBL3 UGCG UGDH UQCC2 VIM VMP1 VPS35 VSIG1 WAC WFDC2 WSB1 YBX3 YPEL2 YPEL5 YWHAZ ZBTB20 ZBTB7A ZDHHC20 ZFAND5 ZFP36 ZFP36L1 ZFP36L2 ZG16B ZKSCAN1
Column: 41467_2025_56135_MOESM5_ESM.xlsx-Pit-Neck-Unnamed_0

Genes (278): A4GNT ADA ADAMTS1 ADD3 ADGRG6 ADH1C AGR2 ALB ALDH2 AMD1 ANKRD50 AQP5 ARPC3 ASRGL1 ATF3 ATP5IF1 ATP5MC3 AZGP1 B2M BBLN BPIFB1 BTG2 C12orf75 C6orf58 CALR CAMK2D CANT1 CCN2 CCNL1 CD63 CD74 CDC42EP5 CDC50B CDCA7 CDK6 CFB CKB CMTM4 CREB3L1 CREBRF CXADR CXCL17 CYBA DBI DCHS2 DDX17 DDX3X DDX5 DNAJC10 DUSP1 EFNA1 EGR1 EIF1AX ELF3 ELOB FAM107B FAM135A FAM161A FAM3B FAM3D FKBP11 FNDC3B FNIP2 FOLR1 FOS FOSB FOXA1 FOXP1 FRY FUT9 GADD45B GALNT6 GAPDH GATA6 GC GCC2 GCNT3 GDF15 GFUS GMDS GNAQ GOLM1 GP2 GSTA1 H1-10 H2AJ H3-3B H4C3 HLA-A HLA-B HLA-C HLA-DMA HLA-DPA1 HLA-DPB1 HLA-DQA1 HLA-DQA2 HLA-DQB1 HLA-DRA HLA-DRB1 HLA-DRB5 HMGCS2 HNRNPU HSP90B1 HSPA1B HSPB1 ID1 ID2 ID3 ID4 IER2 IFI27 IFI6 IFRD1 IL33 IRF2BP2 ITIH5 ITLN1 JUN JUNB JUND KCNE3 KCNN4 KITLG KLF10 KLF2 KLF4 KLF6 KLF9 LCN2 LGALS3 LGALS3BP LIPF LMO4 LRRC17 LTF LY6E LYPD6B LYZ MAFF MARCKS MCL1 MIA MIDN MPC2 MPZL1 MT-CYB MT-ND3 MT-ND5 MT1G MT1X MT2A MUC1 MUC5AC MUC6 MUCL3 MYDGF NAMPT NANS NDRG1 NDUFA13 NDUFAB1 NDUFS5 NEDD4L NFIB NFKBIZ NMD3 NME2 NPDC1 NQO1 NR2F2 NR4A2 NUCB2 NUFIP2 NUPR1 OGA PABPC1 PABPC4 PAPSS1 PARK7 PCBP2 PCDH9 PCF11 PDCD4 PDIA2 PDIA3 PDIA4 PDK4 PDZK1IP1 PGA4 PGA5 PGC PIGR PLAAT4 PLCG2 PLEKHG2 PLIN5 PNRC1 PPIB PPP1R1B PRDX4 PRKCI PRR4 PSMA7 PSMB8 PSMB9 PSME2 RABAC1 RASD1 RBM47 REG1A REG3A RGS5 RHOB RNF39 RPL13 RPL23A RPL34 RPL39 RPL7A RPS28 RPS29 RPS4X RRBP1 RUNX1 S100A10 S100P SCARB2 SCGB3A1 SDF2L1 SEC11C SEC61B SELENOM SELENOP SERPINA1 SERPINA3 SFPQ SH3YL1 SHROOM3 SLC16A10 SLC16A7 SLC28A2 SLC38A11 SLC38A2 SLC40A1 SLPI SOCS3 SOX4 SPINK1 SRSF7 SSR4 ST13 STAG2 TBL1XR1 TESC TFF2 THSD4 TLE4 TMED9 TMEM245 TMEM97 TMT1A TOX3 TPT1 TRA2B TRIB1 TSC22D1 TUBB4B TXNIP UBL3 VIM VMP1 WAC WSB1 YBX3 ZBTB10 ZFP36 ZFP36L1 ZG16B
Column: 41467_2025_56135_MOESM5_ESM.xlsx-Neck-Unnamed_0

Genes (352): ACTB ACTG1 ADI1 ADIRF AGR2 AKR1A1 AKR7A3 ALDH2 ALKBH7 ANXA10 ANXA2 ANXA3 ANXA4 APLP1 APRT AQP4 AQP5 ARF1 ARHGDIG ARPC2 ARPC3 ASRGL1 ATP5F1C ATP5F1D ATP5IF1 ATP5MC1 ATP5MC3 ATP5PO ATP6V1G1 AURKAIP1 AZGP1 B2M B4GALT1 BBLN BIRC3 BLVRB BSG BTF3 C1orf122 C2CD4B C6orf58 CA2 CA9 CALM1 CALR CBLIF CCDC107 CD24 CD63 CD74 CDC42 CDC42EP1 CDC42EP5 CDKN1C CFB CFL1 CHCHD2 CHIA CHMP2A CLDN18 CLIC1 CLPTM1L COMT COPE CORO1B COX4I1 COX6B1 CRELD2 CSTB CTSE CXCL17 CXCL2 CXCL3 CYB5A CYBA CYP51A1 CYSTM1 DAD1 DDOST DUSP1 DYNLL1 ECI2 EDF1 EEF1A1 EEF1B2 EEF1G EEF2 EFHD2 EIF1 EIF3F EIF3G EIF3K EIF4A1 ELOB ENO1 EPCAM ERP29 FAM3B FAM3D FBP1 FDPS FIS1 FNDC3B FOLR1 FOS FTH1 FTL FUT9 GADD45B GAMT GAPDH GCC2 GFUS GLUL GMDS GNAS GNG5 GOLM1 GPRC5C GPX4 GSTM3 GUK1 H2AJ H2AZ1 H3-3A H4C3 HEBP2 HERPUD1 HLA-A HLA-B HLA-C HLA-DMA HLA-DPA1 HLA-DPB1 HLA-DRA HLA-DRB1 HLA-DRB5 HLA-E HM13 HMGCS1 HMGN3 HSP90AB1 HSP90B1 HSPA1A HSPA1B HSPA5 HSPA8 ID1 ID3 IDH2 IDI1 IER3 IFI27 IFI6 IGFALS IGFBP2 IGFBP5 IQGAP2 ITM2B JTB JUNB JUND KDELR1 KRT18 KRT19 KRT8 LCN2 LEPR LGALS3 LGALS3BP LMNA LRPAP1 LRRC17 LRRC26 LTF LYZ MANF MARCKSL1 MDH2 MIF MLEC MPC2 MRPS24 MSMO1 MT-CYB MT-ND3 MT1E MT1F MT1G MT1H MT1M MT1X MT2A MUC6 MYDGF MYL12A MYL12B MYL6 NACA NANS NBPF12 NDUFA13 NDUFA6 NDUFAB1 NDUFB10 NDUFB8 NDUFS5 NDUFV2 NFKBIA NHERF2 NICOL1 NME2 NPDC1 NPM1 NR4A1 NR4A2 NUCB2 OAZ1 OCIAD2 ORM2 P4HB PARK7 PDGFA PDIA2 PDIA3 PDIA6 PDILT PDLIM1 PDZK1IP1 PFN1 PGA4 PGA5 PHGDH PIGR PIM3 PLAAT3 PLAAT4 PPDPF PPIA PPIB PRDX2 PRDX4 PRDX5 PRELID1 PSCA PSMA7 PSMB1 PSMB5 PSMB6 PSMB8 PSMD8 PSME2 RAB13 RABAC1 RACK1 RAMP1 RAN RARRES2 REG1A REG3A RER1 RHOB RPL13 RPL14 RPL15 RPL18 RPL18A RPL19 RPL22L1 RPL27 RPL28 RPL3 RPL34 RPL35A RPL39 RPL5 RPL6 RPL7A RPL8 RPS12 RPS13 RPS18 RPS2 RPS28 RPS29 RPS3 RPS4X RPS5 RPS6 RPS7 RPS9 RRBP1 S100A10 S100A11 SAP18 SARAF SAT1 SEC11C SEC61B SELENOW SERF2 SERPINA1 SERPINB1 SH3BGRL3 SH3YL1 SLC25A5 SLC25A6 SLC44A4 SOD1 SOX4 SPINT2 SQSTM1 SRRM2 SRSF9 SSNA1 SSR2 SSR3 SSR4 STARD10 SUMO2 TAGLN2 TALDO1 TM4SF1 TMBIM6 TMED3 TMED9 TMEM132A TMEM219 TMPRSS2 TMSB10 TMSB4X TPI1 TPM2 TPT1 TRAPPC2L TSC22D1 TSPAN13 TSPAN8 TSPO TST TXN UBB UBC UFC1 UGT2B15 VDAC2 VPS28 VSIG2 YBX1 YWHAB ZFP36 ZG16B
Column: 41467_2025_56135_MOESM5_ESM.xlsx-Chief-Unnamed_0

Genes (784): ABHD2 ACAA1 ACADM ACADS ACADVL ACO2 ACOT13 ACP1 ACSL1 ACSL3 ACTG1 ADAM28 ADD3 ADIRF AGPAT2 AGR2 AIFM1 AK1 AKR1B10 AKR7A3 ALAS1 ALCAM ALDH6A1 ALDOB ALKBH7 ANGPTL3 ANXA10 AP2M1 AP2S1 APLP2 APOBEC2 APOH APOO APRT AQP4 ARF1 ARF5 ARHGDIG ARL6IP4 ARPC1A ARPC1B ARPC3 ARPC5L ARRB2 ASL ATF3 ATP4A ATP5F1B ATP5F1C ATP5F1D ATP5F1E ATP5IF1 ATP5MC1 ATP5MC3 ATP5MF ATP5MG ATP5PB ATP5PD ATP5PF ATP5PO ATP6V1D ATP6V1F AUH AURKAIP1 AZGP1 B2M BAG1 BBLN BCAS1 BOLA3 BRI3 BTF3 BTG2 BUD31 C16orf89 C19orf33 C19orf53 C1QBP C1orf122 CA2 CA9 CADM2 CALM1 CALM2 CALM3 CAMTA1 CANX CARHSP1 CCDC107 CCDC167 CCDC25 CCKBR CCNL1 CD164 CD47 CD59 CD74 CD81 CDC50B CDH1 CDH2 CDK6 CEBPD CELF1 CENPX CEP350 CERS2 CFB CFL1 CHCHD1 CHCHD10 CHCHD2 CHCHD3 CHIA CHMP2A CIB1 CISD1 CISD3 CKAP4 CKB CKM CKMT2 CLCN3 CLIC1 CLTB CMC1 CMC2 CNTD1 COA1 COA4 COA6 COL2A1 COMT COMTD1 COPE COPZ1 COQ10B COQ9 COX14 COX4I1 COX5A COX5B COX6A1 COX6B1 COX6C COX7A2 COX7A2L COX7B COX8A COXFA4 CPD CPM CPQ CRB3 CREBRF CRLS1 CSTB CTNND1 CTSD CTSE CYBA CYC1 CYCS CYSTM1 DBI DBNDD2 DCTN3 DCXR DDAH1 DDIT3 DDT DDX17 DDX3X DDX5 DECR1 DEFB1 DESI1 DEXI DHRS4 DHRS4L2 DHRS7 DNAJB1 DNASE1 DNER DPY19L4 DRAP1 DSG2 DUSP1 DYNLL1 DYNLT1 ECH1 ECHS1 ECI1 ECI2 ECSIT EDF1 EDN1 EEF1B2 EFCAB14 EFHD2 EGR1 EIF3I EIF3K EIF4G2 EIF5A EIF6 ELAPOR1 ELL2 ELOB ELOC ELP5 EMC6 ENDOG ENO1 ERBB3 ERO1B ESRRA ETFA ETFB ETNPPL EZR FABP3 FAM107B FAM131C FAM177A1 FAM3B FAM3D FBXL15 FDX1 FGA FH FILIP1L FIS1 FKBP1A FMOD FNDC3B FNDC5 FNIP2 FOS FOSB FOXN3 FOXP1 FTH1 FTL FXYD4 G0S2 GABARAPL1 GADD45A GADD45B GADD45G GADD45GIP1 GAPDH GATA6 GATM GC GCNT4 GCSH GFUS GGCT GHITM GLRX GLRX2 GLRX5 GMDS GMPR GNAQ GNG5 GOLIM4 GOT1 GPC3 GPR155 GPX2 GPX4 GREM2 GRHPR GRPEL1 GSTA1 GSTM3 GSTO1 GTF2A2 GTF3C6 GUCA2B GUK1 H1-2 HACD3 HAGH HEBP2 HERPUD1 HIGD1A HIGD2A HLA-A HLA-B HLA-C HLA-DMA HLA-DMB HLA-DPA1 HLA-DPB1 HLA-DQA1 HLA-DQB1 HLA-DRA HLA-DRB1 HLA-DRB5 HLA-E HLA-F HNRNPH1 HOPX HPGD HSBP1 HSPA1B HSPB1 HSPB7 HSPD1 HTATIP2 IAH1 IDH2 IDH3B IDH3G IDI1 IER2 IFI27 IFI27L1 IFI30 IFT43 IGFBP5 IL6ST IMP3 INSR INTS13 IRF2BP2 IRS2 ISCA1 ISCU ISG20 ITGB1BP1 ITIH5 ITM2B ITPRID2 JPT1 JUN JUNB JUND KCNE2 KCNJ13 KCNJ16 KGD4 KIF9 KLF10 KLF6 KRT18 KRT8 KRTCAP2 LAMP1 LAMP2 LAMTOR1 LAMTOR2 LAMTOR5 LAP3 LAPTM4A LCN2 LDHB LDHD LEPR LETM1 LGALS9 LIFR LIPF LRRC17 LSM1 LSM4 LYZ MAF MALSU1 MAP2K2 MARCKS MCRIP2 MCUR1 MDH1 MDH2 MGAT4B MICOS10 MICOS13 MIEN1 MIF MLF2 MMAB MMP24OS MPC1 MPC2 MRPL11 MRPL12 MRPL13 MRPL14 MRPL15 MRPL16 MRPL19 MRPL21 MRPL22 MRPL27 MRPL28 MRPL32 MRPL34 MRPL36 MRPL38 MRPL4 MRPL41 MRPL42 MRPL46 MRPL47 MRPL51 MRPL54 MRPL57 MRPS12 MRPS15 MRPS16 MRPS18A MRPS21 MRPS22 MRPS24 MRPS25 MRPS26 MRPS33 MRPS34 MRPS35 MRPS7 MT-ATP6 MT-CO3 MT-CYB MT-ND1 MT-ND3 MT-ND4 MT-ND4L MT-ND5 MT1E MT1F MT1G MT1H MT1M MT1X MT2A MT3 MTFP1 MTFR1L MTHFS MTX2 MUC1 MUC6 MYL12B MYL6 MZT2A MZT2B NACA NANS NCBP2AS2 NCKAP1 NDUFA10 NDUFA11 NDUFA12 NDUFA13 NDUFA5 NDUFA6 NDUFA7 NDUFA8 NDUFA9 NDUFAB1 NDUFAF3 NDUFAF4 NDUFB10 NDUFB2 NDUFB3 NDUFB4 NDUFB5 NDUFB7 NDUFB8 NDUFB9 NDUFC1 NDUFS2 NDUFS3 NDUFS4 NDUFS5 NDUFS6 NDUFS7 NDUFS8 NDUFV1 NDUFV2 NDUFV3 NEDD4L NEDD8 NFIA NFKBIZ NFU1 NICOL1 NID1 NME1 NME2 NOL7 NPC2 NQO1 NR2F2 NTMT1 NTN4 NUCB2 NUDC NUDT22 NUPR1 OAZ1 ORM1 ORM2 P4HA1 PAPSS1 PARK7 PARVB PBLD PBX1 PCBP2 PCDH7 PCYOX1 PCYT2 PDCD5 PDCD6 PDHA1 PDHB PDK1 PDK4 PFN1 PGA4 PGA5 PGAM1 PGC PGLS PGRMC2 PHB1 PHB2 PHPT1 PIGR PIK3C2G PIM3 PKM PLA2G12A PLAAT4 PLCXD3 PNRC1 POLE4 PPA1 PPCS PPDPF PPIA PPIB PPP1R14B PPP1R16A PRADC1 PRDX1 PRDX2 PRDX5 PRELID1 PRKACB PRLR PRR15L PRSS23 PSAP PSCA PSD3 PSMA3 PSMA5 PSMA7 PSMB10 PSMB3 PSMB5 PSMB6 PSMB7 PSMB8 PSMB9 PSMD8 PSMD9 PSME1 PSME2 PTGR1 PTRHD1 PTS PXMP2 PYCARD QSOX1 RAB11A RAB11FIP2 RAB13 RAB25 RAB5C RAB5IF RACK1 RAN RARRES2 RBCK1 RBM47 REXO2 RFK RGCC RHOB RMDN1 RNASE1 RNASE4 RNF128 RNF13 RNF5 RNF7 RPL13 RPL15 RPL17 RPL18A RPL19 RPL27 RPL28 RPL29 RPL3 RPL35A RPL36AL RPL39 RPL6 RPL7A RPL8 RPS12 RPS16 RPS18 RPS19BP1 RPS2 RPS23 RPS26 RPS28 RPS29 RPS3 RPS4X RPS7 RPS8 RPSA RTN4 RTRAF RWDD1 S100A10 S100A11 S100A16 S100A6 SAMM50 SAP18 SARAF SAT1 SCARB2 SCPEP1 SDHA SDHB SDHC SDHD SEC62 SELENOP SELENOW SEMA3C SERF2 SERINC1 SF3B5 SH3BGRL3 SH3YL1 SHROOM3 SLC12A2 SLC16A7 SLC25A11 SLC25A3 SLC25A39 SLC25A4 SLC25A5 SLC25A6 SLC26A7 SLC38A2 SLC39A14 SLC46A3 SMDT1 SMIM1 SMIM20 SMIM24 SMIM26 SMS SNF8 SNRNP25 SNRPA1 SNU13 SOAT1 SOCS3 SOD1 SOX4 SPAG7 SPINK1 SPTSSA SRA1 SRP14 SRP9 SRSF9 SSBP1 SSR1 STARD10 STMN1 STOML2 STT3B STX12 SUB1 SUCLA2 SUCLG1 SULT2A1 SYAP1 SYPL1 TAF10 TAGLN2 TALDO1 TAX1BP1 TAX1BP3 TBC1D4 TBC1D9 TBCA TCN1 TEN1 TENT5C TESC TFR2 TFRC TIMM10 TIMM13 TIMM8B TKT TLE5 TM7SF2 TMED2 TMED6 TMEM123 TMEM134 TMEM141 TMEM161B TMEM219 TMEM245 TMEM59 TMEM70 TMEM97 TMEM98 TMSB10 TMT1A TOB1 TPD52L1 TPI1 TPM2 TPT1 TRAM1 TRAPPC2L TRAPPC5 TRIB1 TRNP1 TSPAN8 TSPO TUBA1B TXN TXN2 TXNDC17 TXNIP TXNL4A UBA52 UBE2L3 UBE2L6 UBE2M UBE2V1 UBL3 UFC1 UQCC2 UQCR10 UQCRC1 UQCRC2 UQCRFS1 UQCRH UQCRQ UROS VAMP8 VDAC1 VDAC2 WBP2 WFDC2 XBP1 YBX1 ZFAND5 ZFP36 ZFP36L1 ZFP36L2 ZSWIM7
Column: 41467_2025_56135_MOESM5_ESM.xlsx-Parietal-Unnamed_0

Genes (400): A1CF ACOT7 ACSL1 ACTG1 ADA2 ADAM28 ADIRF AGR2 AKR7A3 ALKBH7 ANAPC11 AP1AR AP1S2 AP2S1 APLP1 APOA1 ARHGDIG ARPC3 ARSA ASTN2 ATF3 ATP1A1 ATP5F1D ATP5IF1 ATP5MC1 ATP5MC3 ATP5MG ATP5MK ATP5PD ATP5PO ATP6V0B AZGP1 B2M BACE2 BAG1 BBLN BHMT BLVRB BOC BSG C16orf89 C1orf122 C2CD4A C2CD4B C6orf58 CA2 CA4 CACNA1A CALD1 CALM3 CALR CALY CAVIN3 CCKBR CCND1 CD24 CD59 CD63 CD74 CD9 CFB CFC1 CGA CHCHD10 CHGA CHGB CHL1 CISD1 CITED2 CITED4 CLDN18 CLDN4 CLPS CLU CMTM8 CNIH2 CNPY2 COCH COMTD1 COX4I1 COX5A COX5B COX6A1 COX6B1 COX7A2 COX7B COX8A COXFA4 COXFA4L3 CPA1 CPE CRIP1 CRTAC1 CSTB CUTA CYBA CYSTM1 CYTL1 DDIT3 DECR1 DIRAS3 DNAJB1 DNAJC10 DNAJC12 DNASE1 DPEP1 DPYSL2 DUSP2 DYNC2I2 ECRG4 EEF1B2 EEF1G EFHD2 EGR1 EGR3 EHBP1L1 EHF EIF3K ELF3 ELOB ENPP1 EPHB3 ERI3 ERO1B ERP27 ERP29 FAM3B FBXO2 FFAR4 FGF14 FGL1 FHL2 FKBP11 FOXP1 FTH1 FTL FXYD3 FXYD5 GADD45B GAPDH GC GFRA3 GHRL GNG2 GOLM1 GP1BB GPR42 GPRC5C GPX3 GPX4 GRN GSN GSTK1 GSTP1 GTF3C6 H1-10 H2AC6 H3-3A HDC HEPACAM2 HERPUD1 HIGD1A HLA-C HLA-DQB1 HRH2 HSP90B1 HSPA1A HSPA1B HTRA1 ID1 ID3 IER3 IFI27 IFI6 IFT172 IGFBP2 IL20RA INSRR ISCU ITGBL1 ITM2C ITPRID2 KCNE4 KCNMA1 KLF2 KLK11 KRT7 LAMTOR2 LEFTY1 LGALS3BP LIPF LRATD1 LRPAP1 LY6H MAFB MAOB MARCKSL1 MATN4 MDK MICOS10 MIEN1 MIF MOB1B MS4A8 MSLN MSMB MSRA MT-CO1 MT-CO2 MT-CO3 MT-CYB MT-ND1 MT-ND2 MT-ND4 MT-ND4L MT-ND5 MT1A MT1G MT1H MT1X MT2A NBDY NDUFA1 NDUFA13 NDUFA6 NDUFA7 NDUFAB1 NDUFB2 NDUFB3 NDUFB4 NDUFB5 NDUFS5 NDUFS8 NENF NEUROD1 NFKBIA NICOL1 NKX2-2 NME2 NNMT NOP10 NPDC1 NPIPB15 NPW NR0B2 NR2F2 NR4A3 NSG2 NUCB2 OST4 P4HB PAM PAPPA2 PAPSS1 PARVB PBXIP1 PCSK1 PDE3B PDE8B PDIA2 PDIA3 PDZRN3 PEG3 PFKL PGA3 PGA5 PGAM2 PGC PHB1 PHGR1 PHLDA2 PIGT PKIB PLAC8 PLCG2 PMP22 POLR2H PPIB PPP1R1A PRDX2 PRDX4 PROM1 PROX1 PRSS1 PRSS2 PSCA PSME2 PTF1A PTGER3 QDPR RAB11FIP1 RAB3C RBP1 RBP4 RFLNA RHOB RHOC RNASE4 RNASEK RND1 RNF212 ROMO1 RPL13 RPL15 RPL26 RPL27 RPL35A RPL36AL RPL6 RPL7A RPLP1 RPS16 RPS17 RPS18 RPS2 RPS4X RPS6 RTBDN RTN4 S100A1 S100A11 SCG2 SCG3 SCG5 SCGN SCP2 SCT SDF2L1 SEC11C SELENOM SELENOW SERF2 SF3B5 SFRP5 SH3BGRL3 SLC12A5 SLC17A5 SLC18A1 SLC18A2 SLC25A5 SLC25A6 SLC8A1 SMIM32 SMOC2 SMYD3 SOCS3 SOX4 SOX6 SPAG4 SPATS2L SPINK1 SPINT2 SPOCK2 SPON2 SPRN SPTAN1 SPTSSB SRSF7 SSR2 SSR4 SSTR2 SYT4 TAMALIN TESC TIMP1 TLE4 TM4SF4 TM4SF5 TMED10 TMED3 TMED8 TMED9 TMEM176A TMEM176B TMEM190 TMEM219 TMEM53 TMSB4X TP53I13 TPH1 TRPA1 TTR TXNIP UCP2 UFC1 UQCR11 UQCRB UQCRH UQCRQ VGF VKORC1 VMP1 VSIG2 VTN WFDC2 WSB1 XBP1 ZC3HAV1 ZFP36 ZG16B
Column: 41467_2025_56135_MOESM5_ESM.xlsx-Endocrine-Unnamed_0

Paper: PMC11747362 (part 2 of 2)
